Paper: PMC7933554
Gene lists read by software from the paper's tables and supplementary files (Rummagene). Names were converted to human gene symbols, whatever the organism studied; row order is not kept.

Column: fonc-10-571655.nxml--Symbol
Caption: 810.96 as the final model. The details of the six mRNAs are shown in **Table 3**  Information of the six-mRNA signatureDYDC2MS4A15MAGEA1WNT7AAPODSERPINE1
Genes (6): DYDC2, WNT7A, MS4A15, SERPINE1, MAGEA1, APOD
